Paper: PMC8950589
Source: Rummagene, which extracts columns of genes from supplementary tables. Genes are given as human symbols even where the study used another organism, and not in the table's order.

Column: ijms-23-03214.nxml--Upregulated_Genes_Symbol
Caption: endopeptidase—FAP and sulfatase 1—SULF1, cell to cell and cell to matrix interactions (Thrombospondin-2—THBS2, Osteopontin—SPP1) (**Table 2**)  Hub genes selected by Cytoscape MCODE score and their biological roleCTHRC1BGNFAPTHBS2COL12A1COL5A2SULF1SPP1COL10A1
Genes (39): LIFR, SLC2A12, SCARA5, SIGLEC11, COL1A1, IL11, AKR1C1, BGN, CKMT2, MAL, S100A2, IGF2BP3, MFAP2, FGA, NOX4, CLDN1, KRT80, KIF26B, CTHRC1, TPCN2, THBS2, ATP4A, COL10A1, ATP4B, GHRL, CEMIP, CDH3, MMP11, SST, CHGA, SULF1, GC, SPP1, FAP, ESRRG, CCKBR, CCN4, INHBA, COL12A1

Column: ijms-23-03214.nxml--Gene_Name
Genes (9): THBS2, COL10A1, SPP1, SULF1, FAP, COL12A1, BGN, CTHRC1, COL5A2
